Paper: PMC7952588
Source: Rummagene, which extracts columns of genes from supplementary tables. Genes are given as human symbols even where the study used another organism, and not in the table's order.

Column: 41598_2021_Article_83609.nxml--Gene
Caption: or light smokers, as well as the single primary lung cancers reported previously7 (Fig. **3**)  Number of cases in each gene mutationAll (n)EGFRIDH1KRASNFE2L2PARP1PIK3CAPTPN11STK11TP53ARID1ABRAFFBXW7FLT4KAT6BKMT2CMAGI1NF1NOTCH4NRASROS1SYNE1
Genes (21): NRAS, KAT6B, FLT4, EGFR, BRAF, PTPN11, KMT2C, PARP1, IDH1, PIK3CA, MAGI1, NFE2L2, TP53, KRAS, SYNE1, NF1, ROS1, ARID1A, NOTCH4, STK11, FBXW7
